Paper: PMC7273392
Gene lists read by software from the paper's tables and supplementary files (Rummagene). Names were converted to human gene symbols, whatever the organism studied; row order is not kept.

Column: 8162524.f1.docx-5-Table_6_Top_20_up-_and_down-regulated_mRNAs_in_T2DM
Caption: Table 1: data filtering of circRNA, lncRNA, and mRNA. Table 2: summary of data cleaning from miRNA sequencing. Table 3: top 20 up- and downregulated lncRNAs in T2DM. Table 4: top 20 up- and downregulated circRNAs in T2DM. Table 5: top 20 up- and downregulated miRNAs in T2DM. Table 6: top 20 up- and downregulated mRNAs in T2DM. Table 7: the top 20 enriched KEGG pathways of the lncRNA-circRNA-miRNA-mRNA network in T2DM. Figure 1: the expression profiles of miRNAs. (A) The volcano plots of DEmiRNA. Red and green indicate up- and downregulation, respectively. (B) The cluster analysis (heatmaps) of DEmiRNA. The expression data was clustered with a log10(TPM + 1) value. The color scale indicates the expression of DEmiRNAs: red and blue indicate up- and downregulation, respectively. “T” represents the T2DM samples, and “C” represents the healthy controls. Figure 2: the expression profiles of mRNAs. (A) The volcano plots of DEmRNA. Red and green indicate up- and downregulation, respectively. (B) The cluster analysis (heatmaps) of DEmRNA. The expression data was clustered with a log10(TPM + 1) value. The color scale indicates the expression of DEmRNAs: red and blue indicate up- and downregulation, respectively. “T” represents the T2DM samples, and “C” represents the healthy controls. Figure 3: the chromosome map of DEmRNAs between the T2DM and control groups. “+”: chromosome positive chains; “-”: chromosome negative chains; the width of the bar represents the length of the RNA. Figure 4: the full ceRNA regulatory network. In this figure, lncRNA, circRNA, miRNA, and mRNA were indicated by diamond, rectangle, ellipse, and octagon, respectively. The node color changes gradually from green to red in ascending order according to the log2(fold change) of RNAs. Supplementary Figure 2: top 10 GO enrichment annotations: biological process (A), cellular component (B), and molecular function (C). The horizontal axis stands for the gene number which was enriched on the GO term and the vertical axis for the GO term name. The node color changed gradually from blue to red in ascending order according to the negative log10(q‐value)  Click here for additional data file
Genes (37): ABHD2, ATM, ATXN2L, CFL1, CTSD, ECSIT, EP400, FCHO1, FLACC1, FOXP1, HMOX2, IKZF1, LRRC37A, MT-ATP8, NSD1, PLEKHB2, POLD1, PPP6R3, PUF60, RPLP0, SBNO2, SCARF1, SIPA1L1, SLC11A2, SMC1A, SMURF1, SPECC1, TAB2, TBC1D17, TLK1, TPGS2, UBAP2L, UBE2K, USP8, VAV1, ZMYND8, ZNF385A
